Source: Rummagene, which extracts columns of genes from supplementary tables. Genes are given as human symbols even where the study used another organism, and not in the table's order.

Genes (25): PRKCB, GRIN2A, PDGFRA, DNASE2, NAGA, CTSB, GBA1, NR4A1, CTNS, PDPK1, EGFR, IGF1R, CYLD, TNFRSF1A, ADCY8, MAP3K5, PRKCA, MAP2K1, AKT1, CHUK, IRS1, PEX11B, ECI2, BCL2, CTSD
Column: spectrum.00609-25.nxml-TABLE_5-Name

Genes (829): CASQ1, NRG2, TP53BP1, ULK2, LAMTOR3, RAB7A, JUN, PSMD3, INPP1, UBE2N, EPS15, PRKCD, POPDC1, BCL2, SUFU, PARP1, RAC1, PSMA2, GIT2, TAB1, CD164, GBA1, ABL1, UBE3B, PIK3R4, TFAM, MANBA, FLCN, ITGA5, ATF4, BDNF, ENTPD4, DIAPH2, GSK3B, IGBP1, PEX12, ENDOG, PDGFRA, SNAP29, CTSC, MVK, ARF4, BIRC5, GUSB, AVPR1A, HCN2, TSG101, ITGB1, GATA4, GRIN3A, CLTC, VHL, NTRK2, PSMC2, LAMP3, MAP2K3, ELAVL1, PIK3AP1, ARIH1, UBE2G1, IRAG1, WASHC1, ITPR2, ATG3, SACM1L, MAP3K12, UBR5, RALA, APC2, CHMP4A, TRHR, SPG21, MAP3K7, PFKFB2, TSC2, EGFR, PSD, CHUK, CDC42, GNPTAB, CD63, UBE2A, SUPT20H, CASP6, WNT6, BLNK, ACTR2, WWC1, PPP2R3A, CTSS, BOC, UBE2J2, CCKAR, VPS4A, STIM1, NR4A1, PSMD2, WASF2, YKT6, CTSD, ACP2, GRM3, CSNK1E, PRR5, BAX, PSMD9, OXT, KNG1, SGPP1, LAMTOR5, UBE2L3, CHD8, HMGCR, STRADA, DUSP3, UBE2C, VCL, FARP2, ASPH, LITAF, PAK1, CTTN, SLC25A17, ATG101, CCNE1, TF, RAPGEF1, LEF1, CHRM5, BNIP3, ADCY1, ROR1, CDC23, SMAD2, PLK4, AVP, SLC2A1, SMPD1, UBE2S, CTNNBIP1, PRKCI, CRHR2, IDH1, GRIN1, WDR45, PSMA7, HHAT, C3, MAPKAPK2, GBF1, CACNG5, CTSB, PSMD6, ABCC4, LRP2, ADRA2A, SCARB1, CNGA2, UBA3, CTSO, MYB, PEX19, IGF1R, DAPK1, NUMBL, ECI2, TUBB, PEX14, AGA, WWTR1, ARFGAP1, PORCN, HSP90AB1, GRIN2B, FGFR1, AGXT, TLR3, ATF6B, PPM1D, SEC13, PPIL2, IPPK, MAX, ITPR1, GSTK1, RASGRF2, MEGF8, PSENEN, FLNA, BRAF, SEC61B, WIF1, RAB5B, SCUBE2, PSMA6, GALNS, UBE2Q1, CLTA, IST1, NCOA7, CHMP5, ARF6, EIF4E, SEPTIN4, PGAM5, SPOP, RAB11A, VPS16, GNAO1, JAK1, GNB5, EXOC2, PPP5C, ACTR3, GSN, PDE4A, CDKN1B, MAP3K5, ATP1B1, TOMM40, NPR1, GRIN2A, HOMER1, MMP14, RICTOR, ABCD3, ATG7, VAV1, MAN2B1, IL15RA, STUB1, CDKN1A, TACR2, ORAI1, IL21R, JAK3, DET1, AMFR, WNT1, PDK1, SMAD1, LMNB1, VASP, GRB2, STAMBP, RAB2A, MYLK, CAMK1, ARNT, DISP1, PSMB2, BRAP, HGSNAT, MYL9, MAP4K4, PRKCB, CHMP7, APAF1, ELOB, LAMB2, ARPC2, VPS39, ATG13, ITCH, SAE1, VPS26A, CERS1, UBE4B, LIPE, DUSP5, SKI, ITGA2B, RASSF5, FLT1, PITX2, AXIN1, SMAD4, GRIN2C, PEX16, SENP2, PARD3, DEGS1, GABARAP, HIF1A, MAPKAP1, ACOX1, NRF1, FOXO1, TBC1D7, CTSH, TCF7L2, PEX3, INHBB, EHD1, CHMP1A, SMO, NGF, CHMP2B, UBE2F, PSMA3, MRC1, LIMK1, DDB1, TNFRSF1A, UBE2K, PRF1, RHEB, PI4KB, STX12, RABGEF1, NF1, INPP4A, TFDP1, SLC9A1, HMGB1, SOCS4, PSMC4, RXRA, PLCG1, CACNA1D, SPHK1, MYL3, CNGA3, CPEB1, VPS35, CUL5, INS, VMP1, NF2, AP4B1, FIS1, WDR59, CRHR1, NEDD4, ATG5, AFDN, GPHB5, SIAH1, YWHAE, PHYH, RBL1, SESN2, PI4KA, CHEK1, IRAK4, SGPL1, EIF2S1, PSME3, TOLLIP, KCNK2, CACNA1G, HNF4A, HTR7, SOX2, CFL1, ROCK1, CD86, KIF3A, ARPC5, CSNK2B, HAAO, CDC16, ENAH, HES1, EPG5, JAG2, ABI2, STK11, PEX13, RUVBL1, EI24, ITGA4, UBA1, RGMB, RASA1, PSAP, AMPH, PAK5, MAP3K4, PSMC1, DAB2, CYCS, COP1, NPC2, RAB14, RPS6KA5, MAPK8, HUWE1, PSMD12, RRM2, PSMC3, CACNA2D3, CCND1, MDM2, CREB1, PINK1, WDR7, NPY1R, ILK, STK3, ARAP1, TSC1, PDHB, PRKCE, MAP3K9, PGLYRP1, LGR6, CDC27, PSMB6, HSD17B4, LIPA, RYR2, SH3GLB1, AP1G1, CCND2, VTA1, GLA, TACR3, GYS1, DNM1L, NAGA, PRKN, NCSTN, PSME4, ARF1, ANAPC5, NUDT19, PDGFA, RAPGEF4, PXN, PPP1R3A, RB1CC1, SLC38A9, TRDN, EIF2AK3, DLG1, HTR4, ABCD4, BMP2, ETS1, CHRNA7, INSR, SOX17, VPS33A, GNA11, PSMD4, VPS11, NPRL2, PSMA4, G6PC1, CYLD, CHRD, AP1B1, MYC, ASAH2, PTCH1, PSMC5, DOCK4, NEDD4L, MTMR14, FBXO43, PSMB3, ABCC1, CBL, CLIP1, CAB39, GRM5, TBK1, CACNA1B, CTSL, CAMK2B, SHOC2, NCKAP1, PLEKHM1, TIAM1, CDIPT, ARPC4, MTX1, PIKFYVE, MAP2K7, TOMM20, SHC1, GNAQ, FOXO3, RELA, NOS1, PSMA1, ATM, RHOT1, XYLT2, PEX10, VPS29, VPS18, DEPDC5, USP8, CDC37, FUCA1, MLYCD, UBE2W, CTNND2, ITPK1, CANX, SLC3A2, ATP2A1, SCRIB, FBXW7, GRPR, ELMO1, HRH1, MALT1, PTAFR, RNF31, NPRL3, ADCY8, UVRAG, EP300, USP30, KAT2B, PTPN1, DNASE2, CAPN2, VCP, OPA1, MIOS, SIPA1L2, SHH, PRKD1, MCOLN3, TTI1, ADCY2, PLK1, IGF2R, IRS1, STX18, EXOC7, CRK, HGS, CTSA, DDO, CD40, BUB1, USP7, IRAK1, NFKB2, NEO1, RBPJ, MAP3K11, RBCK1, INPP5A, SNW1, ANAPC10, UBE2H, PSEN2, CHMP2A, VPS36, CASP3, NCOR2, CHEK2, KCNMA1, UBE2G2, MTM1, ATP2A2, CERS3, PMVK, SERPINE1, GM2A, CBY1, SLC17A5, NOTCH1, SGK3, FASN, VPS41, LAMTOR1, GNAS, CACNA1A, KSR1, MTOR, FOLR1, RALGDS, RAB8A, ARSB, TGIF1, ECH1, NLK, SUGT1, SMC3, PAOX, AJUBA, SMPD2, PLA2G6, ERC1, BIRC6, PSMA5, RNF41, ELK1, CAPN1, PIK3C3, EIF4EBP1, CDS1, EIF4B, PEX11B, PSMC6, CACNB2, SUMF1, MAP3K13, EEF2, APC, CSNK1D, LDLRAP1, SFRP5, ANAPC15, MAPK8IP1, CUL3, PRMT1, TGFBR1, PLA1A, PLA2G15, KSR2, HSP90AA1, EGR1, PSMD13, ECSIT, TLR7, NBR1, AIFM1, SLC7A5, CAV1, MYD88, PPM1B, CACYBP, ADAM17, SMAD6, SQSTM1, DVL1, GRIA1, MFN2, PKN1, BPNT2, PDCD6IP, UBE2V1, HTRA2, NRBF2, STX17, BMPR2, CUL2, UBE4A, DRD1, JUND, PHB2, SYVN1, SIPA1, CTSF, DHX33, INPP5E, RASA3, ANAPC11, ZFYVE9, LAMC1, JAG1, MAP9, PRKCA, MET, RAB1A, PHKG1, SOX9, EIF2AK4, SIRT1, AKT1, UBE3C, GNA14, CD36, CDC25B, PALS1, PEX5, GNB1, GAA, ZFYVE1, SIVA1, PSEN1, SCARB2, WDFY3, GAPDH, EDN3, FZD4, TACR1, ATF2, NGFR, MARCHF5, PAK3, HMGCL, POMP, SKP2, DIAPH1, CCNB3, RAB35, FN1, YAP1, LLGL1, NEU1, PDPK1, SNAI2, SLK, PSMD14, PTK2, SOD2, ERN1, GNA13, SREBF1, GLI2, CCNA2, RHOA, POPDC3, PSMB7, BAMBI, ITGA3, VDAC2, NPC1, PSMD8, PPIP5K1, PEX1, GLB1, VPS45, CUL1, WNT2, PTPN5, PTPRF, BCL3, VDAC1, EEA1, TSHR, PSMF1, MEF2C, TPCN1, MPV17, SEC61A1, ARPC3, ABCD2, VWF, PDE3A, DLG5, STAT5A, CHRM3, PTPN13, DUSP10, SOD1, GRM2, CCNB2, TAX1BP1, GRIA2, SORBS1, FZD2, VPS25, PRKAA2, RABEP1, CAPZB, SCD, TELO2, RAPGEF2, NAGPA, TBC1D15, PRPF19, SRC, CTNNB1, KRAS, PSMB1, RAB5C, NAGLU, PSMB4, DHRS4, ELOC, PTPN11, RAB11B, CDH1, NFKBIA, AP2M1, RBSN, CREB3, PSMD11, PRKG1, RASGRF1, RGL1, PIAS1, CASP7, ARHGAP35, SCP2, CNGB1, VAMP8, ACACA, HTR2A, NOS3, PIM1, FKBP8, CDC20, RAB10, TLR9, AMACR, GTSE1, SPTA1, AP2S1, LPAR6, STAT5B, LAMTOR2, DRD2, LAMTOR4, CDK1, MAP2K1, MAPT, RPS6KA4, PSMB5, DNMBP, DIAPH3, WWP1, SMC1A, UBE2I, STAM, TRIP12, PTEN, WDR24, PEX2, NOTUM, SRF, ADORA2A, CTNS, ARHGEF12, ARHGEF7, WASHC5, CSF1, WASHC4, VPS28
Column: spectrum.00609-25-s0002.xlsx-Table_S12-Unnamed_1

Paper: PMC12323627
